Paper: PMC6344518
Source: Rummagene, which extracts columns of genes from supplementary tables. Genes are given as human symbols even where the study used another organism, and not in the table's order.

Column: 41598_2018_Article_37064.nxml--Unnamed_0
Caption: group cervical cancer cell lines. Using this approach we identified 9 genes with fold >**2**  List of genes differentially expressed between HPV-positive cell lines when were compared to C33AFold (*)CHEK2DMC1ERCC5MSH4NBNNEIL2OGG1TREX1XRCC2
Genes (9): CHEK2, DMC1, ERCC5, MSH4, NBN, NEIL2, OGG1, TREX1, XRCC2
